Paper: PMC11462071
Source: Rummagene, which extracts columns of genes from supplementary tables. Genes are given as human symbols even where the study used another organism, and not in the table's order.

Column: main.nxml-Table_2-Unnamed_0
Genes (16): AARS2, CALU, CDKN2A, COL1A1, COL3A1, GCOM1, HMGCS1, ITPR1, KIN, MAGI1, MIPEP, PRXL2A, RAD23B, SPARC, SV2B, TCEAL4
